Paper: PMC7201714
Source: Rummagene, which extracts columns of genes from supplementary tables. Genes are given as human symbols even where the study used another organism, and not in the table's order.

Column: 12885_2020_6901_MOESM7_ESM.xlsx-ST6-survival_395_probes-Unnamed_2
Caption: < 0.05 in Cox models adjusted for age, gender, metastasis, and stage (Supplementary Table **S6**)  Additional file 7: Table S6. Survival by mRNA expression for 395 probes (in 195 genes) correlated with miRs
Genes (169): RAB11FIP1, NR6A1, TMPO, IL18, SMC4, TRIM29, ARHGAP32, ITPKC, EPS8L1, TMEM40, PPARGC1A, C1orf116, SFN, GAS7, S100A14, PSMB8, GIPC1, BORA, DET1, TGOLN2, SLC12A6, IL33, CDS1, IL36A, PPL, MAPK6, DSG3, ZNF185, MAPK13, GSTP1, F12, ESRP1, LAD1, RAB11A, APPBP2, GZMA, EPHA1, EFNA3, S100PBP, CALML3, SUPT7L, DSP, RIOK3, RABGGTA, ADD1, SEMA4C, CDYL, TMEM134, LGALS7, TACSTD2, IVD, HLA-C, SPRR2B, MALL, AQP3, WWC1, SLC2A1, CD79A, N4BP2L2, SELL, ACOX2, SMARCE1, USPL1, BTN2A2, BAIAP2, PKP1, LYPD3, IGL, ADGRF5, TGM1, TRIM44, CES2, KLK12, CARD14, GNA15, PHLDA1, EVPL, SPRR1A, PTP4A2, SLK, SCEL, CCR7, SLC6A8, MXD1, SMARCA5, RALA, DGKA, CSTA, CXCL8, CLIC5, RAPGEFL1, ZMYM6, ARK2N, KLF5, MYO6, RFTN1, EZH2, PSG3, RBM12, PSMB9, TUFT1, HMOX2, CAST, DSC2, PPP1R13L, RHCG, UBE2L6, CHAF1A, IVL, PITX1, ZMYM4, RAB25, IL1RN, CYP4F12, DUOX1, ESRP2, PKP3, STX6, MAP3K9, GEM, IFI30, ANXA1, TJP1, CCL19, DMD, SEMA3F, GPM6A, ZNF835, S100A11, ASXL1, ALDH3B2, SLURP1, MS4A1, CSTB, CST6, RMND5A, FAM162A, PABPC3, PSME2, TMX4, SDC1, PPP4R1, ANXA9, TTC9, TMPRSS11D, MPZL2, HMGA1, EMP1, GLTP, SERPINB2, TOR1A, HCAR3, CXCL13, FUT6, WASL, HSPA4, PRSS3, SULT2B1, SPRR1B, PLA2G4B, FBXO34, ARF6, SERPINB5, SERPINB13, ZNF750, NF1, RARG, BMAL2, POU2AF1

Column: 12885_2020_6901_MOESM4_ESM.xls-STS3-miR-203_corr_genes_probes-Unnamed_1
Caption: of 195 genes at the P < 8.42E-09 level (Table 2 and Supplementary Table **S3**)  Additional file 4: Table S3. Gene/probe expressions correlated with miR-203
Genes (132): DGKA, ITPKC, S100A11, ZNF185, SPRR2B, PSG3, MAPK6, ARF6, TRIM44, TUFT1, FBXO34, DET1, GNA15, MXD1, SUPT7L, TOR1A, KLK12, RAB11FIP1, TGM1, IL18, SULT2B1, PPP4R1, CAST, HMGA1, EVPL, TGOLN2, ANXA9, TTC9, SCEL, SDC1, CES2, EMP1, F12, WWC1, IVL, CDYL, MAP3K9, DSG3, CSTB, RAPGEFL1, CSTA, TACSTD2, SERPINB2, PTP4A2, PPL, ZMYM4, FAM162A, SEMA3F, MPZL2, FUT6, CST6, RIOK3, MYO6, EPS8L1, ZNF750, GLTP, SMARCA5, S100PBP, IL1RN, CALML3, SPRR1B, ESRP1, SEMA4C, SERPINB13, RALA, IL36A, RHCG, ANXA1, LYPD3, TMPRSS11D, WASL, TMX4, GIPC1, PPP1R13L, DUOX1, SPRR1A, ASXL1, TRIM29, PHLDA1, RAB25, CARD14, ZMYM6, PITX1, CLIC5, HMOX2, KLF5, CYP4F12, SLK, RBM12, ALDH3B2, APPBP2, PLA2G4B, S100A14, CDS1, SMARCE1, PABPC3, MAPK13, RMND5A, SERPINB5, ARK2N, C1orf116, TMEM134, BMAL2, HCAR3, NR6A1, TJP1, DSC2, AQP3, BTN2A2, HSPA4, EFNA3, PKP1, PRSS3, EPHA1, SFN, SLC12A6, LAD1, PKP3, ARHGAP32, SLURP1, RABGGTA, GSTP1, USPL1, DSP, TMEM40, MALL, BAIAP2, RARG, NF1, ESRP2, RAB11A, LGALS7

Column: 12885_2020_Article_6901.nxml--Correlated_gene
Caption: Spearman analysis was applied for the correlation analysis between **2**  Correlated miRNA - gene expression pairs in ESCCaPSMB9BTN3A3 /// BTN3A2UBE2L6SLC2A1SLC6A8BC37295_3SMC4IFI30PSME2GZMAPSMB8TRA@ /// TRD@CCR7IGHMSELLCCL19MS4A1GPR116DMDIL33RFTN1PPARGC1AGPM6AGEMDSG3CST6IL1RNMAP3K9GLTPAIM1L /// FLJ38020PPLSERPINB13FBXO34EVPLSPRR1BSPRR1ARAPGEFL1ZNF750(for full set of genes correlated with miR-203, see Supplementary TableS3)F12STX6HSPA4MGC24039PFAAP5CHAF1AEZH2TMPOACOX2PSG3ADD1GAS7C13orf34LOC91316POU2AF1CTA-246H3.1MGC29506CD79AIGHA1 /// IGHG1 /// IGHG3 /// IGHMIL8IVDCXCL13IGL@IGKC /// NTN2L /// GJB6IGL@ /// IGLV4–3 /// IGLV3–25 /// IGLV2–14 /// IGLJ3IGL@ /// IGLV4–3 /// IGLV3–25 /// IGLV2–14HLA-CIGL@ /// IGLV3–25 /// IGLV2–14 /// IGLJ3
Genes (53): POU2AF1, PSG3, IGL, HLA-C, CCL19, PSME2, GLTP, PSMB9, PPARGC1A, HSPA4, MS4A1, ZNF835, CHAF1A, UBE2L6, ADGRF5, PSMB8, EVPL, CST6, DSG3, MAP3K9, CCR7, SLC2A1, CXCL8, RAPGEFL1, IVD, STX6, CXCL13, CD79A, ADD1, TMPO, SPRR1A, DMD, EZH2, SLC6A8, SERPINB13, SELL, FBXO34, GAS7, SMC4, IL33, BORA, ZNF750, SPRR1B, GZMA, F12, ACOX2, GEM, IL1RN, N4BP2L2, PPL, RFTN1, IFI30, GPM6A

Column: 12885_2020_Article_6901.nxml--Gene_Probe
Genes (8): BAIAP2, EZH2, SUPT7L, HSPA4, ASXL1, TGOLN2, CHAF1A, NF1
